Paper: PMC6324169
Gene lists read by software from the paper's tables and supplementary files (Rummagene). Names were converted to human gene symbols, whatever the organism studied; row order is not kept.

Column: v1.xml-TABLE_1-Antibody
Genes (12): CD4, B3GAT1, CD2, SPN, MME, FUT4, CD5, TNFRSF8, CD8A, FOXP3, TBX21, CD7
